Gene lists read by software from the paper's tables and supplementary files (Rummagene). Names were converted to human gene symbols, whatever the organism studied; row order is not kept.

Genes (573): AAGAB, AARS1, ABCA6, ABCB4, ACAA1, ACO1, ACOX3, ACP2, ACVR1, ADA2, ADAM15, ADAR, ADIPOR2, ADM2, ADTRP, AEBP1, AGPAT3, AGRN, AIM2, AKIP1, AKT1S1, ALDH2, ALPL, ANGPTL6, ANKRD9, ANO10, ANXA3, ANXA5, AP2B1, AP3B2, APBB1IP, ARMH3, ASH2L, ATAD3A, ATAD3C, ATF6, ATG7, ATG9A, ATP1A1, ATP5F1A, ATP5F1C, BABAM2, BCAM, BCAS4, BCAT1, BICDL2, BMP2, BOLA3, BPGM, BRCA2, BST2, BTLA, BTRC, C10orf143, C18orf21, C19orf38, C1R, C1orf116, C1orf162, C3, C8orf33, CAB39L, CAMKK2, CAMP, CARD16, CARD6, CASP1, CASP10, CAST, CCDC159, CCDC24, CCDC69, CCR1, CCT3, CD14, CD300C, CD34, CD44, CD48, CDC6, CDH2, CDK5RAP2, CDK5RAP3, CDK6, CDKN1C, CEACAM1, CEACAM8, CELSR1, CES4A, CFL1, CHDH, CHMP7, CHPT1, CHST2, CIMAP1B, CKAP4, CLEC1A, CLEC4D, CMBL, CMKLR1, CMPK2, CNIH4, COMMD6, COPA, COX10, COX7C, CPM, CRAT, CREB3, CREG1, CRISP3, CSNK2A2, CST7, CTNNA1, CTSA, CTSB, CUX1, CYP4V2, CYSTM1, DCAF4, DCAF6, DCTN5, DDX50, DDX60, DDX60L, DENND6B, DGKA, DHRS12, DHX58, DIAPH1, DIO1, DIPK1B, DISC1, DLG4, DNAJC1, DNAJC13, DNAJC15, DPYSL2, DUSP22, DYRK4, DYSF, E2F2, ECE1, EDC3, EEF1AKMT3, EFCAB8, EGFL7, EHD2, EIF1AD, EIF2AK2, EIF2B5, EIF4E3, ELOVL3, EMID1, EMILIN2, EPHB6, EPSTI1, ERFE, EXOC3L1, EXT1, F5, FAABTP, FAH, FAM90A1, FANCA, FFAR2, FFAR3, FHIT, FIG4, FITM1, FKBP1C, FKBP9, FLOT2, FOXP1, FUCA2, GAA, GALNT6, GARS1, GCAT, GIMAP8, GLB1, GLRX, GMPR, GNAS, GNG10, GNS, GPBAR1, GPR137B, GPR141, GPR42, GPR84, GPT2, GPX1, GRINA, GSTO2, GTF3A, GTPBP2, GTSF1L, GUSB, GYG1, HADHA, HAGH, HAUS2, HBQ1, HDHD3, HELZ2, HEMGN, HERC5, HERC6, HES4, HGSNAT, HK1, HK3, HLA-DOB, HNMT, HP, HPR, HSPA5, HSPA8, IFI16, IFI27, IFI35, IFI44, IFI44L, IFI6, IFIH1, IFIT1, IFIT1B, IFIT2, IFIT3, IGFBP4, IGFLR1, IL1RN, IL27RA, IL4R, INSR, INTS3, IPO13, IRF4, IRF5, IRF7, IRF9, ISG15, ITFG1, ITGA7, ITGB2, ITLN1, JOSD1, KANK2, KAT14, KCNN4, KEL, KIAA0319L, KIAA1958, KLC3, KLF4, KLHL35, LAMP3, LCN2, LDAF1, LDHA, LEPROT, LGALS4, LILRA5, LIPN, LMNB1, LMNTD2, LPAR5, LPCAT3, LRFN3, LRP1, LRRC20, LRRFIP2, LTA, LTA4H, LTF, LY6E, LYSMD2, MACO1, MAJIN, MAP2K5, MAP2K6, MARCHF3, MARCHF8, MARK3, MCEMP1, MCUR1, MED30, METTL9, MGST1, MICAL1, MKKS, MLKL, MLLT3, MMP8, MMRN1, MOB3C, MOV10, MRAS, MRPL13, MRTFA, MS4A4A, MS4A6A, MSRA, MT2A, MUS81, MVP, MX1, MX2, MYL4, MYO1C, MZB1, NAIP, NAP1L4, NAPA, NCKAP1L, NDC80, NDST2, NEURL1, NFKB1, NFKBIE, NHSL1, NKIRAS2, NLRC4, NLRP3, NOL3, NPIPA2, NPIPA3, NPRL3, NR4A1, NSUN4, NSUN5, NTNG2, NUCB1, NUF2, OAS1, OAS2, OAS3, OASL, OGDH, OLFM4, OLFML2B, OLR1, OR2W3, OS9, OTOF, PA2G4, PABPC4, PALM, PAPSS2, PARP10, PARP12, PARP14, PARP2, PARP6, PARP9, PBX1, PCBD1, PCDH1, PCGF5, PDE6B, PDIA5, PDXK, PELO, PEX11G, PFKFB3, PGM1, PGM5, PHF11, PHF5A, PHGDH, PITPNM2, PITRM1, PIWIL4, PKIA, PKIG, PKM, PLBD1, PLEK2, PLOD3, PLSCR1, PMEPA1, PML, PNP, PNPT1, POGK, POLR1D, POU2AF1, PPT1, PRDX2, PRDX6, PRKAG2, PRKCE, PRMT5, PRPF19, PRSS27, PSAP, PTPN18, PTPRA, QSOX1, RAB13, RAMP1, REC8, RETN, RGL4, RHBDD1, RIGI, RIN3, RIPK3, RIPOR3, RNASE1, RNF10, RNF122, RNF213, RNF8, RPA3, RPL11, RRAS, RRP7A, RSAD2, RSPH9, RTCB, RTP4, RUFY1, RUNDC3A, S100A8, S100A9, SAMD9L, SCAPER, SCARB2, SCIMP, SCNN1A, SCRN2, SEMA4A, SEPTIN5, SERGEF, SERPINA1, SERPINB1, SERPING1, SF3B3, SFRP2, SGMS2, SH3BP1, SHISA7, SHKBP1, SIGLEC1, SIL1, SIMC1, SIRT4, SLC1A3, SLC1A5, SLC26A6, SLC26A8, SLC27A3, SLC35E4, SLC35F6, SLC38A7, SLC5A9, SLC67A1, SLC68A1, SLC71A2, SLC8B1, SLC9A9, SMCO4, SMG9, SMIM24, SMTNL1, SNAP29, SNCA, SNX25, SNX3, SORT1, SP100, SP140, SP140L, SPATS2L, SPHK1, SPTA1, SPTBN2, SPTLC2, SRC, ST6GAL1, STAC3, STAP1, STAT2, STIP1, STOML1, SUFU, SUMF1, SUSD1, SYK, SYN2, SYT17, TARM1, TARS1, TATDN2, TBC1D8, TCN2, TDP1, TDRD7, TENT5A, TESC, TGIF2, TIMM10, TLR5, TM7SF2, TMEM106C, TMEM123, TMEM25, TMEM268, TMEM38A, TMEM63B, TNFSF10, TNFSF13B, TOP6BL, TOR1B, TPP1, TRIM14, TRIM21, TRIM5, TRIM50, TRIM66, TROAP, TSPAN14, TTC21A, TTC9C, TXNDC5, TYMP, UBE2F, UBFD1, UMAD1, UNC93B1, UPP1, USB1, USF1, USP18, USP28, USP31, VAV1, VIM, VPS33B, VPS35, VPS35L, VSIG10, VSIG10L, VTI1B, VWA5A, WNT3, WSB2, XAF1, XPO5, XXYLT1, YAE1, YARS1, YIPF1, YJEFN3, ZBP1, ZBTB32, ZBTB9, ZC3H3, ZC3HAV1, ZDHHC3, ZDHHC5, ZKSCAN7, ZMYM4, ZNF16, ZNF222, ZNF35, ZNF408, ZNF696, ZNF775, ZNFX1, ZSWIM3
Column: 12263_2021_702_MOESM2_ESM.xlsx-Sheet1-Table_S1
Caption: insulin-sensitive participants. The insulin-sensitive group was used as a reference and the analysis identified 5**1**  Additional file 2: Table S1

Genes (572): AAGAB, AARS1, ABCA6, ABCB4, ACAA1, ACO1, ACOX3, ACP2, ACVR1, ADA2, ADAM15, ADAR, ADIPOR2, ADM2, ADTRP, AEBP1, AGPAT3, AGRN, AIM2, AKIP1, AKT1S1, ALDH2, ALPL, ANGPTL6, ANKRD9, ANO10, ANXA3, ANXA5, AP2B1, AP3B2, APBB1IP, ARMH3, ASH2L, ATAD3A, ATAD3C, ATF6, ATG7, ATG9A, ATP1A1, ATP5F1A, ATP5F1C, BABAM2, BCAM, BCAS4, BCAT1, BICDL2, BMP2, BOLA3, BPGM, BRCA2, BST2, BTLA, BTRC, C10orf143, C18orf21, C19orf38, C1R, C1orf116, C1orf162, C3, C8orf33, CAB39L, CAMKK2, CAMP, CARD16, CARD6, CASP1, CASP10, CAST, CCDC159, CCDC24, CCDC69, CCR1, CCT3, CD14, CD300C, CD34, CD44, CD48, CDC6, CDH2, CDK5RAP2, CDK5RAP3, CDK6, CDKN1C, CEACAM1, CEACAM8, CELSR1, CES4A, CFL1, CHDH, CHMP7, CHPT1, CHST2, CIMAP1B, CKAP4, CLEC1A, CLEC4D, CMBL, CMKLR1, CMPK2, CNIH4, COMMD6, COPA, COX10, COX7C, CPM, CRAT, CREB3, CREG1, CRISP3, CSNK2A2, CST7, CTNNA1, CTSA, CTSB, CUX1, CYP4V2, CYSTM1, DCAF4, DCAF6, DCTN5, DDX50, DDX60, DDX60L, DENND6B, DGKA, DHRS12, DHX58, DIAPH1, DIO1, DIPK1B, DISC1, DLG4, DNAJC1, DNAJC13, DNAJC15, DPYSL2, DUSP22, DYRK4, DYSF, E2F2, ECE1, EDC3, EEF1AKMT3, EFCAB8, EGFL7, EHD2, EIF1AD, EIF2AK2, EIF2B5, EIF4E3, ELOVL3, EMID1, EMILIN2, EPHB6, EPSTI1, ERFE, EXOC3L1, EXT1, F5, FAABTP, FAH, FAM90A1, FANCA, FFAR2, FFAR3, FHIT, FIG4, FITM1, FKBP1C, FKBP9, FLOT2, FOXP1, FUCA2, GAA, GALNT6, GARS1, GCAT, GIMAP8, GLB1, GLRX, GMPR, GNAS, GNG10, GNS, GPBAR1, GPR137B, GPR141, GPR42, GPR84, GPT2, GPX1, GRINA, GSTO2, GTF3A, GTPBP2, GTSF1L, GUSB, GYG1, HADHA, HAGH, HAUS2, HBQ1, HDHD3, HELZ2, HEMGN, HERC5, HERC6, HES4, HGSNAT, HK1, HK3, HLA-DOB, HNMT, HP, HPR, HSPA5, HSPA8, IFI16, IFI27, IFI35, IFI44, IFI44L, IFI6, IFIH1, IFIT1, IFIT1B, IFIT2, IFIT3, IGFBP4, IGFLR1, IL1RN, IL27RA, IL4R, INSR, INTS3, IPO13, IRF4, IRF5, IRF7, IRF9, ISG15, ITFG1, ITGA7, ITGB2, ITLN1, JOSD1, KANK2, KAT14, KCNN4, KEL, KIAA0319L, KIAA1958, KLC3, KLF4, KLHL35, LAMP3, LCN2, LDAF1, LDHA, LEPROT, LGALS4, LILRA5, LIPN, LMNB1, LMNTD2, LPAR5, LPCAT3, LRFN3, LRP1, LRRC20, LRRFIP2, LTA, LTA4H, LTF, LY6E, LYSMD2, MACO1, MAJIN, MAP2K5, MAP2K6, MARCHF3, MARCHF8, MARK3, MCEMP1, MCUR1, MED30, METTL9, MGST1, MICAL1, MKKS, MLKL, MLLT3, MMP8, MMRN1, MOB3C, MOV10, MRAS, MRPL13, MRTFA, MS4A4A, MS4A6A, MSRA, MT2A, MUS81, MVP, MX1, MX2, MYL4, MYO1C, MZB1, NAIP, NAP1L4, NAPA, NCKAP1L, NDC80, NDST2, NEURL1, NFKB1, NFKBIE, NHSL1, NKIRAS2, NLRC4, NLRP3, NOL3, NPIPA2, NPIPA3, NPRL3, NR4A1, NSUN4, NSUN5, NTNG2, NUCB1, NUF2, OAS1, OAS2, OAS3, OASL, OGDH, OLFM4, OLFML2B, OLR1, OR2W3, OS9, OTOF, PA2G4, PABPC4, PALM, PAPSS2, PARP10, PARP12, PARP14, PARP2, PARP6, PARP9, PBX1, PCBD1, PCDH1, PCGF5, PDE6B, PDIA5, PDXK, PELO, PEX11G, PFKFB3, PGM1, PGM5, PHF11, PHF5A, PHGDH, PITPNM2, PITRM1, PIWIL4, PKIA, PKIG, PKM, PLBD1, PLEK2, PLOD3, PLSCR1, PMEPA1, PML, PNP, PNPT1, POGK, POLR1D, POU2AF1, PPT1, PRDX2, PRDX6, PRKAG2, PRKCE, PRMT5, PRPF19, PRSS27, PSAP, PTPN18, PTPRA, QSOX1, RAB13, RAMP1, REC8, RETN, RGL4, RHBDD1, RIGI, RIPK3, RIPOR3, RNASE1, RNF10, RNF122, RNF213, RNF8, RPA3, RPL11, RRAS, RRP7A, RSAD2, RSPH9, RTCB, RTP4, RUFY1, RUNDC3A, S100A8, S100A9, SAMD9L, SCAPER, SCARB2, SCIMP, SCNN1A, SCRN2, SEMA4A, SEPTIN5, SERGEF, SERPINA1, SERPINB1, SERPING1, SF3B3, SFRP2, SGMS2, SH3BP1, SHISA7, SHKBP1, SIGLEC1, SIL1, SIMC1, SIRT4, SLC1A3, SLC1A5, SLC26A6, SLC26A8, SLC27A3, SLC35E4, SLC35F6, SLC38A7, SLC5A9, SLC67A1, SLC68A1, SLC71A2, SLC8B1, SLC9A9, SMCO4, SMG9, SMIM24, SMTNL1, SNAP29, SNCA, SNX25, SNX3, SORT1, SP100, SP140, SP140L, SPATS2L, SPHK1, SPTA1, SPTBN2, SPTLC2, SRC, ST6GAL1, STAC3, STAP1, STAT2, STIP1, STOML1, SUFU, SUMF1, SUSD1, SYK, SYN2, SYT17, TARM1, TARS1, TATDN2, TBC1D8, TCN2, TDP1, TDRD7, TENT5A, TESC, TGIF2, TIMM10, TLR5, TM7SF2, TMEM106C, TMEM123, TMEM25, TMEM268, TMEM38A, TMEM63B, TNFSF10, TNFSF13B, TOP6BL, TOR1B, TPP1, TRIM14, TRIM21, TRIM5, TRIM50, TRIM66, TROAP, TSPAN14, TTC21A, TTC9C, TXNDC5, TYMP, UBE2F, UBFD1, UMAD1, UNC93B1, UPP1, USB1, USF1, USP18, USP28, USP31, VAV1, VIM, VPS33B, VPS35, VPS35L, VSIG10, VSIG10L, VTI1B, VWA5A, WNT3, WSB2, XAF1, XPO5, XXYLT1, YAE1, YARS1, YIPF1, YJEFN3, ZBP1, ZBTB32, ZBTB9, ZC3H3, ZC3HAV1, ZDHHC3, ZDHHC5, ZKSCAN7, ZMYM4, ZNF16, ZNF222, ZNF35, ZNF408, ZNF696, ZNF775, ZNFX1, ZSWIM3
Column: 12263_2021_702_MOESM2_ESM.xlsx-Sheet1-Unnamed_1
Caption: insulin-sensitive participants. The insulin-sensitive group was used as a reference and the analysis identified 5**1**  Additional file 2: Table S1

Genes (361): A2M, AACS, AAMDC, ABCG1, ACE, ACOT7, ACTA2, ADA, ADAP2, ADISSP, ADPRH, ADRB2, ADRM1, AHSA1, AKAP12, ALDOA, ALG12, ALYREF, ANKDD1A, ANKRD16, ANXA2, ANXA6, AP2S1, APOBEC3C, APOBEC3D, APOBEC3F, APOL4, ARFGAP2, ARHGEF10L, ARHGEF19, ARHGEF4, ARMC5, ASB2, ATIC, ATP10D, ATP5MC1, ATP6V0D1, ATP9B, BAIAP2, BCAS1, BCL7B, BICDL1, BLVRA, BTD, C19orf12, C8orf58, CA8, CACNG6, CAPG, CARD11, CASP9, CATSPER1, CBX6, CCDC50, CCDC85C, CCNA1, CD160, CD209, CD244, CD81, CERS4, CHI3L2, CHMP1A, CHMP2A, CHMP4B, CHN1, CLEC10A, CNN2, CNP, CNR2, COL6A2, COMT, CPA3, CREB3L4, CRIM1, CRYBG2, CTDSP1, CTNNBL1, CTNS, CXXC5, CYB561, CYP3A5, CZIB, DBNL, DCXR, DGKQ, DIP2A, DMWD, DNPEP, DOK2, DOLK, DTHD1, DUSP2, DYNLRB1, EBF1, ECH1, EEF1AKMT1, EEF2KMT, EIF2B4, EIF4A3, EIF4E2, EIF4EBP3, EIF5AL1, EIF6, EIPR1, ELP3, EMP3, ENPP3, ENTPD2, EOMES, EPAS1, EPN1, ERCC1, ESYT1, ETNK1, EXOSC6, EZR, FAM185A, FAM20A, FAM20C, FCER1A, FCN1, FDFT1, FDXR, FOSB, FPGS, FTSJ3, FUBP1, FXYD5, FZD1, FZD3, GALK2, GATA2, GBP3, GCSAML, GDPD5, GET3, GIMAP6, GNGT2, GORASP2, GPATCH3, GPR146, GPR162, GPR68, GRIK5, GRK6, GRN, GZMM, HCN3, HDAC1, HDAC5, HDC, HIRA, HIRIP3, HIVEP3, HM13, HMOX1, HNRNPF, HRAS, HRH4, HSD11B1, HVCN1, IFI35, IFITM3, IFT27, IL12RB1, IL18BP, IL32, IL4, IL4I1, IQCE, ITGB7, ITPA, KIAA0930, KIF1C, KLHDC7A, KLHDC7B, KLHDC8B, KRT81, LAP3, LDLR, LENG1, LEO1, LGALS9, LILRB4, LIMK1, LPAR1, LRRC25, LRRC4B, LSS, LYAR, MACROH2A1, MAF, MAP4K1, MAPK12, MCOLN2, METTL13, MFAP1, MGAT1, MGAT3, MIER2, MOCS3, MON1B, MPHOSPH10, MRPL10, MRPL24, MS4A2, MTMR14, MUL1, MVK, NCAPH2, NDUFA12, NDUFAF3, NECAP2, NEU1, NHSL3, NIP7, NOAZFP, NOP56, NPC2, NR2C2AP, NRL, NRSN2, NTRK1, NUDT14, NVL, OBSL1, OGG1, P2RY6, PACSIN1, PCBP4, PFKP, PFN1, PGAM5, PHETA1, PIM3, PLAAT4, PLD4, PLEKHF1, PLEKHM2, PLG, POLR2J, POMGNT2, PPM1J, PPP1CA, PPP2R1A, PRCC, PRDM11, PRMT2, PROC, PRR5L, PSMC4, PSMC5, PTGDR, PTK6, PTPA, PUF60, PURA, PYCR3, PYHIN1, RAB1B, RAB20, RAB5C, RCBTB2, RGS3, RHOC, RING1, RMDN3, RNASEH2A, RNF125, RNH1, RNPEPL1, RNPS1, RPA1, RUVBL1, RUVBL2, S100B, S1PR1, SCAMP2, SCN4B, SDC3, SEMA7A, SESN2, SF3B4, SFXN1, SGK1, SH3BGRL3, SHLD1, SLC27A2, SLC36A1, SLC45A3, SLC4A1AP, SLC7A8, SMAD3, SMARCAL1, SMC6, SNIP1, SNTA1, SNU13, SNX8, SPDYE3, SQSTM1, SRP68, ST8SIA1, SUGP1, SUPV3L1, SURF4, SURF6, TEX101, TFG, TFIP11, THEM5, TIGD3, TIGIT, TMEM109, TMEM69, TNFSF12, TNS4, TOB2, TOX, TOX2, TPM3, TPRA1, TPRG1L, TRAPPC1, TRPV2, TRUB2, TSEN15, TSPAN17, TSPEAR, TSPOAP1, TTI2, TUBA1A, TUBA1C, UBASH3B, UBE2L3, URM1, UST, UTP6, VANGL2, VARS2, VMA22, VPS28, VPS37C, WDR25, WDR4, WDR86, XRCC6, YJU2, ZBTB49, ZC2HC1A, ZCCHC4, ZDHHC14, ZNF300, ZNF626, ZNF66, ZNF71, ZNF830, ZNF835, ZNF880, ZNRD2
Column: 12263_2021_702_MOESM7_ESM.xlsx-Sheet1-Table_S6
Caption: who use lipid-modifying and/or glucose-lowering medication did not materially alter the results (Tables S5, S**6**)  Additional file 7: Table S6

Genes (363): A2M, AACS, AAMDC, ABCG1, ACE, ACOT7, ACTA2, ADA, ADAP2, ADISSP, ADPRH, ADRB2, ADRM1, AHSA1, AKAP12, ALDOA, ALG12, ALYREF, ANKDD1A, ANKRD16, ANXA2, ANXA6, AP2S1, APOBEC3C, APOBEC3D, APOBEC3F, APOL4, ARFGAP2, ARHGEF10L, ARHGEF19, ARHGEF4, ARMC5, ASB2, ATIC, ATP10D, ATP5MC1, ATP6V0D1, ATP9B, BAIAP2, BCAS1, BCL7B, BICDL1, BLVRA, BTD, C19orf12, C8orf58, CA8, CACNG6, CAPG, CARD11, CASP9, CATSPER1, CBX6, CCDC50, CCDC85C, CCNA1, CD160, CD209, CD244, CD81, CERS4, CHI3L2, CHMP1A, CHMP2A, CHMP4B, CHN1, CLEC10A, CNN2, CNP, CNR2, COL6A2, COMT, CPA3, CREB3L4, CRIM1, CRYBG2, CTDSP1, CTNNBL1, CTNS, CXXC5, CYB561, CYP3A5, CZIB, DBNL, DCXR, DGKQ, DIP2A, DMWD, DNPEP, DOK2, DOLK, DTHD1, DUSP2, DYNLRB1, EBF1, ECH1, EEF1AKMT1, EEF2KMT, EIF2B4, EIF4A3, EIF4E2, EIF4EBP3, EIF5AL1, EIF6, EIPR1, ELP3, EMP3, ENPP3, ENTPD2, EOMES, EPAS1, EPN1, ERCC1, ESYT1, ETNK1, EXOSC6, EZR, FAM185A, FAM20A, FAM20C, FCER1A, FCN1, FDFT1, FDXR, FOSB, FPGS, FTSJ3, FUBP1, FXYD5, FZD1, FZD3, GALK2, GATA2, GBP3, GCSAML, GDPD5, GET3, GIMAP6, GNGT2, GORASP2, GPATCH3, GPR146, GPR162, GPR68, GRIK5, GRK6, GRN, GZMM, HCN3, HDAC1, HDAC5, HDC, HFE, HIRA, HIRIP3, HIVEP3, HM13, HMOX1, HNRNPF, HRAS, HRH4, HSD11B1, HVCN1, IFI35, IFITM3, IFT27, IL12RB1, IL18BP, IL32, IL4, IL4I1, IQCE, ITGB7, ITPA, KIAA0930, KIF1C, KLHDC7A, KLHDC7B, KLHDC8B, KRT81, LAP3, LDLR, LENG1, LEO1, LGALS9, LILRB4, LIMK1, LPAR1, LRRC25, LRRC4B, LSS, LYAR, MACROH2A1, MAF, MAP4K1, MAPK12, MCOLN2, METTL13, MFAP1, MGAT1, MGAT3, MIER2, MOCS3, MON1B, MPHOSPH10, MRPL10, MRPL24, MS4A2, MTMR14, MUL1, MVK, NCAPH2, NDUFA12, NDUFAF3, NECAP2, NEU1, NHSL3, NIP7, NOAZFP, NOP56, NPC2, NR2C2AP, NRL, NRSN2, NTRK1, NUDT14, NVL, OBSL1, OGG1, P2RY6, PACSIN1, PCBP4, PFKP, PFN1, PGAM5, PHETA1, PIM3, PLAAT4, PLD4, PLEKHF1, PLEKHM2, PLG, POLR2J, POMGNT2, PPM1J, PPP1CA, PPP2R1A, PRCC, PRDM11, PRMT2, PROC, PRR5L, PSMC4, PSMC5, PTGDR, PTK6, PTPA, PUF60, PURA, PYCR3, PYHIN1, RAB1B, RAB20, RAB35, RAB5C, RCBTB2, RGS3, RHOC, RING1, RMDN3, RNASEH2A, RNF125, RNH1, RNPEPL1, RNPS1, RPA1, RUVBL1, RUVBL2, S100B, S1PR1, SCAMP2, SCN4B, SDC3, SEMA7A, SESN2, SF3B4, SFXN1, SGK1, SH3BGRL3, SHLD1, SLC27A2, SLC36A1, SLC45A3, SLC4A1AP, SLC7A8, SMAD3, SMARCAL1, SMC6, SNIP1, SNTA1, SNU13, SNX8, SPDYE3, SQSTM1, SRP68, ST8SIA1, SUGP1, SUPV3L1, SURF4, SURF6, TEX101, TFG, TFIP11, THEM5, TIGD3, TIGIT, TMEM109, TMEM69, TNFSF12, TNS4, TOB2, TOX, TOX2, TPM3, TPRA1, TPRG1L, TRAPPC1, TRPV2, TRUB2, TSEN15, TSPAN17, TSPEAR, TSPOAP1, TTI2, TUBA1A, TUBA1C, UBASH3B, UBE2L3, URM1, UST, UTP6, VANGL2, VARS2, VMA22, VPS28, VPS37C, WDR25, WDR4, WDR86, XRCC6, YJU2, ZBTB49, ZC2HC1A, ZCCHC4, ZDHHC14, ZNF300, ZNF626, ZNF66, ZNF71, ZNF830, ZNF835, ZNF880, ZNRD2
Column: 12263_2021_702_MOESM7_ESM.xlsx-Sheet1-Unnamed_1
Caption: who use lipid-modifying and/or glucose-lowering medication did not materially alter the results (Tables S5, S**6**)  Additional file 7: Table S6

Genes (327): ABCB4, ABCB9, ACAA1, ADAMTS13, ADPRM, ADTRP, AEBP1, AGPAT4, AKAP3, AKIRIN1, AMDHD1, ANGPTL6, ANKRD18A, ANXA1, ANXA3, ARHGEF10, ARHGEF35, ARV1, AS3MT, ATAT1, ATF6, ATP5F1C, BCL2, BCL2A1, BICDL2, BLK, BLOC1S2, BMP2, BORCS7, C10orf143, C18orf32, C20orf204, C2orf76, CA6, CAB39L, CAMP, CAPZA1, CAPZA2, CASP5, CAST, CCDC121, CCDC24, CCP110, CD34, CD48, CD52, CD58, CDC6, CDK5R1, CDK5RAP3, CDK6, CDKN2AIP, CEACAM6, CEACAM8, CENPQ, CEP19, CES4A, CHIT1, CHMP5, CHMP7, CLEC1A, CLEC4A, CLEC4D, CLEC7A, CLN5, CMTM1, CNIH4, COMMD6, COMMD8, COPS2, COX7A2L, COXFA4, CRISP3, CYBRD1, CYP4V2, CYRIB, DCBLD1, DCPH1, DDX50, DENND10, DHRS12, DNAJC15, DNAJC25, DPH5, DPP4, DUSP22, DUT, DYRK4, ECHDC3, EEF1A1, EFCAB8, EFEMP2, EFNA1, ELAPOR1, ELF2, ERGIC2, ERICH1, EVI2A, EVI5, EXO5, EXT1, F5, FAM13A, FBXO24, FFAR3, FGD4, FHIT, FKBP5, FOXD4L1, GCM1, GDE1, GIMAP2, GINM1, GLRX, GNG10, GSKIP, GTPBP10, HAUS2, HIGD1A, HINT1, HLA-DOB, HMGB2, HNMT, HSF5, HYAL1, ICOS, IFNGR1, IFT20, IFT57, ING4, INHBB, INSR, INTS3, IQCC, JOSD1, KANK2, KCTD20, KLHL18, KLHL35, KLHL5, KYNU, LACTB2, LAMA5, LAPTM4B, LCN2, LEPROT, LIN9, LIPN, LMNB1, LMNTD2, LPAR6, LTF, LY96, LYSMD1, MAJIN, MAN2C1, MAPRE3, MARVELD1, MBNL2, MCEMP1, MED21, MED30, MLLT3, MMP25, MMP8, MMRN1, MOB4, MPL, MROH6, MRPL1, MRPL13, MTX2, MUS81, MYNN, NAT1, NBN, NDC1, NDUFB3, NETO2, NIPSNAP3A, NLRC4, NOC3L, NOTCH2, NUCB2, NUDCD1, NUF2, OIP5, OLFM4, OLR1, OTULINL, OTX1, PALM, PAM, PARP2, PARP6, PBLD, PCDH1, PDCD10, PDE6B, PDIA5, PEX11G, PHF5A, PIGH, PIGK, PIWIL4, PKIA, PKP2, PLA2G12A, PLAC9, PLK4, PNP, POLR2K, PPP2R3A, PPT1, PRKCA, PROX2, PRR3, PRUNE2, PSMC6, PTEN, RAB23, RAB3IP, RALB, RAMP1, RBM11, RBPMS2, RBX1, RGS18, RIPOR3, RLIG1, RMI1, RNASE1, RNF144B, RNF170, RPA3, RPL7L1, RPL9, RPLP0, RPS15A, RPS3A, RPS7, RSL24D1, RTL10, S100A8, SAR1B, SCAPER, SCNN1A, SCOC, SEC62, SELENOT, SERAC1, SETDB2, SFT2D1, SGMS1, SH3BGR, SLC12A9, SLC15A2, SLC22A15, SLC25A51, SLC26A6, SLC26A8, SLC36A4, SLC46A3, SLC49A4, SLC6A4, SLC9A3, SLPI, SMIM1, SMIM14, SMIM8, SNAP29, SNX25, SOX4, SRGN, SRPK1, SSH1, STAP1, STK16, TAF11, TARM1, TBC1D15, TEFM, TIMM8B, TLR4, TMEM126B, TMEM128, TMEM167A, TMEM243, TMEM67, TNFRSF10D, TNFRSF17, TNFSF8, TOMM20, TOP6BL, TRIM17, TRIM66, TRIM7, TRIM73, TRMT5, TSPAN3, TXNRD3, UACA, UMAD1, USP28, USP31, USP44, VNN1, VPS29, XXYLT1, YAE1, YPEL5, ZBTB10, ZBTB39, ZCCHC10, ZFAND1, ZKSCAN5, ZNF141, ZNF16, ZNF24, ZNF33A, ZNF396, ZNF487, ZNF500, ZNF586, ZNF639, ZNF662, ZSCAN16
Column: 12263_2021_702_MOESM6_ESM.xlsx-Sheet1-Table_S5
Caption: those who use lipid-modifying and/or glucose-lowering medication did not materially alter the results (Tables S**5**)  Additional file 6: Table S5

Genes (328): ABCB4, ABCB9, ACAA1, ADAMTS13, ADPRM, ADTRP, AEBP1, AGPAT4, AKAP3, AKIRIN1, AMDHD1, ANGPTL6, ANKRD18A, ANXA1, ANXA3, ARHGEF10, ARHGEF35, ARV1, AS3MT, ATAT1, ATF6, ATP5F1C, BCL2, BCL2A1, BICDL2, BLK, BLOC1S2, BMP2, BORCS7, C10orf143, C18orf32, C20orf204, C2orf76, CA6, CAB39L, CAMP, CAPZA1, CAPZA2, CASP5, CAST, CCDC121, CCDC24, CCP110, CD34, CD48, CD52, CD58, CDC6, CDK5R1, CDK5RAP3, CDK6, CDKN2AIP, CEACAM6, CEACAM8, CENPQ, CEP19, CES4A, CHIT1, CHMP5, CHMP7, CLEC1A, CLEC4A, CLEC4D, CLEC7A, CLN5, CMTM1, CNIH4, COMMD6, COMMD8, COPS2, COX7A2L, COXFA4, CRISP3, CYBRD1, CYP4V2, CYRIB, DCBLD1, DCPH1, DDX50, DENND10, DHRS12, DNAJC15, DNAJC25, DPH5, DPP4, DUSP22, DUT, DYRK4, ECHDC3, EEF1A1, EFCAB8, EFEMP2, EFNA1, ELAPOR1, ELF2, ERGIC2, ERICH1, EVI2A, EVI5, EXO5, EXT1, F5, FAM13A, FBXO24, FFAR3, FGD4, FHIT, FKBP5, FOXD4L1, GCM1, GDE1, GIMAP2, GINM1, GLRX, GNG10, GSKIP, GTPBP10, HAUS2, HIGD1A, HINT1, HLA-DOB, HMGB2, HNMT, HSF5, HYAL1, ICOS, IFNGR1, IFT20, IFT57, ING4, INHBB, INSR, INTS3, IQCC, JOSD1, KANK2, KCTD20, KLHL18, KLHL35, KLHL5, KYNU, LACTB2, LAMA5, LAPTM4B, LCN2, LEPROT, LIN9, LIPN, LMNB1, LMNTD2, LPAR6, LTF, LY96, LYSMD1, MAJIN, MAN2C1, MAPRE3, MARVELD1, MBNL2, MCEMP1, MED21, MED30, MLLT3, MMP25, MMP8, MMRN1, MOB4, MPL, MROH6, MRPL1, MRPL13, MTX2, MUS81, MYNN, NAT1, NBN, NDC1, NDUFB3, NETO2, NIPSNAP3A, NLRC4, NOC3L, NOMO2, NOTCH2, NUCB2, NUDCD1, NUF2, OIP5, OLFM4, OLR1, OTULINL, OTX1, PALM, PAM, PARP2, PARP6, PBLD, PCDH1, PDCD10, PDE6B, PDIA5, PEX11G, PHF5A, PIGH, PIGK, PIWIL4, PKIA, PKP2, PLA2G12A, PLAC9, PLK4, PNP, POLR2K, PPP2R3A, PPT1, PRKCA, PROX2, PRR3, PRUNE2, PSMC6, PTEN, RAB23, RAB3IP, RALB, RAMP1, RBM11, RBPMS2, RBX1, RGS18, RIPOR3, RLIG1, RMI1, RNASE1, RNF144B, RNF170, RPA3, RPL7L1, RPL9, RPLP0, RPS15A, RPS3A, RPS7, RSL24D1, RTL10, S100A8, SAR1B, SCAPER, SCNN1A, SCOC, SEC62, SELENOT, SERAC1, SETDB2, SFT2D1, SGMS1, SH3BGR, SLC12A9, SLC15A2, SLC22A15, SLC25A51, SLC26A6, SLC26A8, SLC36A4, SLC46A3, SLC49A4, SLC6A4, SLC9A3, SLPI, SMIM1, SMIM14, SMIM8, SNAP29, SNX25, SOX4, SRGN, SRPK1, SSH1, STAP1, STK16, TAF11, TARM1, TBC1D15, TEFM, TIMM8B, TLR4, TMEM126B, TMEM128, TMEM167A, TMEM243, TMEM67, TNFRSF10D, TNFRSF17, TNFSF8, TOMM20, TOP6BL, TRIM17, TRIM66, TRIM7, TRIM73, TRMT5, TSPAN3, TXNRD3, UACA, UMAD1, USP28, USP31, USP44, VNN1, VPS29, XXYLT1, YAE1, YPEL5, ZBTB10, ZBTB39, ZCCHC10, ZFAND1, ZKSCAN5, ZNF141, ZNF16, ZNF24, ZNF33A, ZNF396, ZNF487, ZNF500, ZNF586, ZNF639, ZNF662, ZSCAN16
Column: 12263_2021_702_MOESM6_ESM.xlsx-Sheet1-Unnamed_1
Caption: those who use lipid-modifying and/or glucose-lowering medication did not materially alter the results (Tables S**5**)  Additional file 6: Table S5

Genes (294): ABCA5, ABHD5, ACAD8, ACE, ACTR8, ADAM23, ADRB2, AKAP1, AKAP12, AKT1, ANGEL2, ANKRA2, ANKRD36, AOC2, AQP11, ASF1B, ATP6V0A2, ATP8B2, AVIL, BAIAP2, BCAS1, BCDIN3D, BECN1, BRD1, C19orf12, C5orf15, C5orf58, CA8, CACNA2D3, CAPRIN2, CASS4, CCDC122, CCDC14, CCDC50, CD1C, CD1E, CD200R1, CD47, CDC14A, CELF1, CENPK, CEP85L, CEP95, CERS4, CFAP44, CHCHD7, CLEC10A, CNPY4, COIL, CPA3, CPAP, CPPED1, CREBZF, CXCR6, CYB561, CYP27A1, CYTH3, DIP2A, DLX4, DORIP1, DTHD1, DTX4, DUSP2, EBF1, EBLN2, EIF5A2, EML5, ENPP3, ENTPD2, ERV3-1, ETNK1, FAM174A, FAM185A, FAM43A, FBXO3, FCER1A, FKBP14, FKTN, FLCN, FLVCR1, FNBP4, FOS, FRA10AC1, FZD3, G0S2, GALNT12, GATA2, GCSAML, GET4, GK5, GNG7, GOLGA6L4, GOLGA8A, GOLGA8B, GOPC, GPR162, GPR68, GRIK5, GRM2, HCN3, HDC, HELQ, HHAT, HNRNPH1, HOXB2, HOXB3, HPD, HRH4, IFT80, IFT88, IL4, IL7R, INPP5B, INPP5E, KCTD7, KLHDC8B, KLHL36, KRT81, L2HGDH, LIMK1, LPAR1, LTO1, LUC7L3, MAF, MAFF, MAPK12, MAPKAPK5, MARCHF6, MARS2, MASP2, MGAT3, MINAR1, MISO1, MPHOSPH10, MS4A2, MS4A4E, MSANTD4, MYH10, MYSM1, NACC2, NDE1, NDUFAF6, NFKBIA, NKTR, NPTN, NR2C1, NTRK1, OBSL1, OGFRL1, OSBPL3, OSBPL8, OTUD3, OXCT1, PACSIN1, PAPSS1, PARP15, PCMTD2, PDCD4, PDZK1, PER3, PID1, PIGZ, PLG, PNISR, PNN, PODXL, POLG2, PPWD1, PRDM11, PRMT2, PSMA1, PTGDR, PTK6, PTPRS, RAB36, RAD52, RALGAPA1, RASGEF1A, RASSF6, RAVER2, RBM25, RBM33, RCBTB2, RHOQ, RIMKLB, RNF103, RNF43, RSPH3, RSRC2, S100A5, S100B, SCARB1, SCN4B, SDC3, SEMA7A, SF3B1, SFXN1, SGK1, SH3YL1, SIAH1, SIGLEC15, SIGLEC6, SKAP2, SLC23A1, SLC23A2, SLC24A1, SLC26A11, SLC27A2, SLC33A1, SLC35F5, SLC36A1, SLC45A3, SLC4A3, SLFNL1, SMC6, SNRPN, SPAG1, SPAG9, SPDYE1, SPDYE2, SPDYE2B, SPDYE3, SPIDR, SREK1, SRSF11, SRSF5, SS18L1, ST8SIA4, STARD9, TASP1, TBC1D32, TBP, TEX101, TEX30, TGIF1, THEM5, TMEM181, TMEM220, TMEM273, TMEM44, TNFAIP2, TNFRSF10B, TOPORS, TOX, TP53INP2, TPD52L2, TRAF4, TRAPPC10, TRIOBP, TRPM6, TSEN15, TSPOAP1, U2SURP, UGT2B11, UHRF2, UNKL, UQCC6, UQCR11, UST, UTS2, VPS13A, VPS37C, VPS4B, VXN, WDR53, WDR91, WHR1, XPNPEP3, ZBTB49, ZC2HC1A, ZC3H8, ZCCHC4, ZDHHC14, ZFP14, ZMYND11, ZNF26, ZNF300, ZNF304, ZNF333, ZNF425, ZNF486, ZNF506, ZNF655, ZNF66, ZNF680, ZNF70, ZNF75A, ZNF780B, ZNF793, ZNF83, ZNF830, ZNF835, ZNF841, ZNF880
Column: 12263_2021_702_MOESM3_ESM.xlsx-Sheet1-Table_S2
Caption: and the analysis identified 511 significantly upregulated genes in model 1, 387 in model **2**  Additional file 3: Table S2

Genes (296): ABCA5, ABHD5, ACAD8, ACE, ACTR8, ADAM23, ADRB2, AKAP1, AKAP12, AKT1, ANGEL2, ANKRA2, ANKRD36, AOC2, AQP11, ASF1B, ATP6V0A2, ATP8B2, AVIL, BAIAP2, BCAS1, BCDIN3D, BECN1, BRD1, C19orf12, C5orf15, C5orf58, CA8, CACNA2D3, CAPRIN2, CASS4, CCDC122, CCDC14, CCDC50, CD1C, CD1E, CD200R1, CD47, CDC14A, CELF1, CENPK, CEP85L, CEP95, CERS4, CFAP44, CHCHD7, CLEC10A, CNPY4, COIL, CPA3, CPAP, CPPED1, CREBZF, CXCR6, CYB561, CYP27A1, CYTH3, DHFR, DIP2A, DLX4, DORIP1, DTHD1, DTX4, DUSP2, EBF1, EBLN2, EIF5A2, EML5, ENPP3, ENTPD2, ERV3-1, ETNK1, FAM174A, FAM185A, FAM43A, FBXO3, FCER1A, FKBP14, FKTN, FLCN, FLVCR1, FNBP4, FOS, FRA10AC1, FZD3, G0S2, GALNT12, GATA2, GCSAML, GET4, GK5, GNG7, GOLGA6L4, GOLGA8A, GOLGA8B, GOPC, GPR162, GPR68, GRIK5, GRM2, HCN3, HDC, HELQ, HHAT, HNRNPH1, HOXB2, HOXB3, HPD, HRH4, IFT80, IFT88, IL4, IL7R, INPP5B, INPP5E, KCTD7, KLHDC8B, KLHL36, KRT81, L2HGDH, LIMK1, LPAR1, LTO1, LUC7L3, MAF, MAFF, MAPK12, MAPKAPK5, MARCHF6, MARS2, MASP2, MGAT3, MINAR1, MISO1, MPHOSPH10, MS4A2, MS4A4E, MSANTD4, MYH10, MYSM1, NACC2, NDE1, NDUFAF6, NFKBIA, NKTR, NPTN, NR2C1, NTRK1, OBSL1, OGFRL1, OSBPL3, OSBPL8, OTUD3, OXCT1, PACSIN1, PAPSS1, PARP15, PCMTD2, PDCD4, PDZK1, PER3, PID1, PIGZ, PLG, PNISR, PNN, PODXL, POLG2, POLR2J3, PPWD1, PRDM11, PRMT2, PSMA1, PTGDR, PTK6, PTPRS, RAB36, RAD52, RALGAPA1, RASGEF1A, RASSF6, RAVER2, RBM25, RBM33, RCBTB2, RHOQ, RIMKLB, RNF103, RNF43, RSPH3, RSRC2, S100A5, S100B, SCARB1, SCN4B, SDC3, SEMA7A, SF3B1, SFXN1, SGK1, SH3YL1, SIAH1, SIGLEC15, SIGLEC6, SKAP2, SLC23A1, SLC23A2, SLC24A1, SLC26A11, SLC27A2, SLC33A1, SLC35F5, SLC36A1, SLC45A3, SLC4A3, SLFNL1, SMC6, SNRPN, SPAG1, SPAG9, SPDYE1, SPDYE2, SPDYE2B, SPDYE3, SPIDR, SREK1, SRSF11, SRSF5, SS18L1, ST8SIA4, STARD9, TASP1, TBC1D32, TBP, TEX101, TEX30, TGIF1, THEM5, TMEM181, TMEM220, TMEM273, TMEM44, TNFAIP2, TNFRSF10B, TOPORS, TOX, TP53INP2, TPD52L2, TRAF4, TRAPPC10, TRIOBP, TRPM6, TSEN15, TSPOAP1, U2SURP, UGT2B11, UHRF2, UNKL, UQCC6, UQCR11, UST, UTS2, VPS13A, VPS37C, VPS4B, VXN, WDR53, WDR91, WHR1, XPNPEP3, ZBTB49, ZC2HC1A, ZC3H8, ZCCHC4, ZDHHC14, ZFP14, ZMYND11, ZNF117, ZNF26, ZNF300, ZNF333, ZNF425, ZNF486, ZNF506, ZNF655, ZNF66, ZNF680, ZNF70, ZNF75A, ZNF780B, ZNF793, ZNF83, ZNF830, ZNF835, ZNF841, ZNF880
Column: 12263_2021_702_MOESM3_ESM.xlsx-Sheet1-Unnamed_1
Caption: and the analysis identified 511 significantly upregulated genes in model 1, 387 in model **2**  Additional file 3: Table S2

Paper: PMC8903498
